Paper: PMC6369448
Source: Rummagene, which extracts columns of genes from supplementary tables. Genes are given as human symbols even where the study used another organism, and not in the table's order.

Column: main.nxml--Gene
Caption: and were in genes that are reported to cause disease via a haploinsufficiency mechanism (**Table 3**)  Benign VariantsCOL4A3GNASHIST1H1ERNF135TGIF1
Genes (5): TGIF1, GNAS, H1-4, RNF135, COL4A3

Column: mmc4.xlsx-TABLE_S3-Gene
Caption: with one of the 401 traits we tested against in UKB (Table 2 and **Table S3**)  Table S3. Additional Information about Pathogenic Variants Associated with Disease
Genes (22): KLF1, FLG, OCA2, HOXB13, PALB2, ACSF3, HBB, LRRK2, MYH7, GCK, TMPRSS6, HNF4A, AR, SLC6A19, TSHR, ERCC4, NPC1, HSPA9, PER3, TNFRSF13B, TACR3, SEC23B

Column: mmc3.xlsx-data_for_supp2-Refseq_gene
Caption: their ClinVar-associated disease and the allele frequencies in UKB and gnomAD, are shown in **Table S2**  Table S2. List of 4,585 Putative Pathogenic Variants Evaluated
Genes (1215): ALX4, CHMP2B, SCN2A, RECQL4, TRPV4, GAMT, ATP2C1, ADSL, ABCC6, COL4A3, AUTS2, CSPP1, PDE10A, SCN4B, MYH9, PRICKLE1, SGCE, PSEN2, TTC21B, IGLL1, GLDC, FBLN5, ACAD8, PKHD1, OTOF, LMBRD1, POLR3B, APOE, OPA1, INS, POLG, GRIN1, PAX4, FASLG, CYP11A1, TPO, NDUFA11, CCDC78, POMGNT2, PKLR, GCK, G6PC3, OPTN, ARSB, AKR1D1, PYGM, ALG8, PEX26, TLL1, KRT18, ACTC1, TMPRSS3, ACAT1, UCP3, GMPPB, TF, SLC39A4, SIX1, TRIO, MYH2, GABRB2, SCN9A, ALDOB, DBT, ACAD9, EPM2A, AGL, TMEM216, ABCC8, CCT5, KIRREL3, GLYCTK, ABCA1, CANT1, KLHL3, MTFMT, PIGV, NAGLU, COL4A5, MMAB, FBXL4, GGCX, GPI, ABCA4, ITPR1, ERCC8, IMPDH1, ZBTB24, FSHR, IVD, FZD5, HSD11B2, CHRNA4, SLC27A4, RS1, PSTPIP1, NDUFS8, MYBPC3, SPINK5, ODAD1, UROS, DHDDS, MYLK2, C2, NAGA, COL17A1, ETFDH, ATP6V1B1, GDF6, KLF1, GFAP, MAN2B1, RNASEH2A, SNRNP200, F13A1, AHI1, PFKM, CPAP, VAPB, CSNK1D, TMEM126A, HADHA, DNMT3B, BRCA2, GBA1, USH1C, MRAP, PRF1, RDH5, AAAS, FOXRED1, COL6A2, FIG4, FOXL2, HRAS, PMP22, GJA8, SRP72, XPNPEP3, GCDH, ALDH4A1, ITGA2B, FERMT3, NTHL1, ETFB, NF1, CHAT, C19orf12, FN1, SIX5, PDGFRA, BAG3, DBH, IMPG2, KCNQ4, CNGB3, ERCC2, MED13L, BCKDHB, KCNQ2, SLC22A5, TYR, NPC1, CEP152, POLR1A, CEP290, KPTN, NOTCH3, TH, CFTR, ANKRD11, DDB2, GDF1, RP1, NDUFS7, SDHB, WNK1, EXT2, SLC5A2, MEFV, GP1BA, AGPAT2, CHEK2, GAA, PHGDH, CLRN1, RGS9, CLPB, GRM6, GLB1, HNF1A, KCNQ1, SI, ABCB11, SETD5, ACVR2B, AGK, HYLS1, CFI, EDNRB, TP53, TAT, TGM5, MUSK, PLN, CCDC40, GDNF, SAG, TUBG1, MTM1, CTPS1, SEC23A, FRAS1, PIEZO2, POR, COL5A2, PNPLA6, VWF, DNAJC19, NRXN2, TGM6, HMGCL, UPB1, TRIP11, KIZ, RYR1, MCFD2, RFT1, PYCR1, FOXI1, SETD1A, TERT, KAT6A, EIF2B2, APOC3, NR1H3, FANCF, GNAI3, NR0B2, ESCO2, ATP6V0A4, DDHD2, CYP27A1, RTTN, KMT2D, MPI, VPS13A, TRMT5, TNNT2, NME8, FGF8, AARS2, PAH, AMN, PAX3, TNNT1, CERKL, MSH6, MLH1, TTPA, IFT122, KRT8, HJV, TGM1, IRS1, CD96, MCEE, TRIM32, PNPO, FLNB, FGFR2, TGIF1, GRN, CYP4V2, FUT1, DNAH8, TK2, LARGE1, TMLHE, CNGA1, FANCC, NMNAT1, DRAM2, SLC26A4, MYH8, TMPRSS15, AFF3, AIPL1, SDHD, CA12, TRPM1, LRAT, DPYS, TNNI3, GNRHR, F5, IL17RD, COL6A1, SCN1B, TBX20, KRT14, CTC1, KANSL1, WDR62, CRB2, BBS7, F8, SLCO1B1, FGFR1, PIGO, UMPS, CDC73, SGSH, FLG, LPIN1, NEK8, RRM2B, ABCB4, RARS2, GNMT, OTOGL, WDR11, EXOSC8, BCHE, ALDH5A1, EVC, CLN5, ANTXR2, GDF3, CDH15, F2, CRB1, TNXB, RAG1, HSD17B3, FGF23, CCN6, CREBBP, TBX19, MYO3A, IL1RN, ZEB2, ZFPM2, HECW2, MYL3, IDUA, RLBP1, KRAS, PMM2, SLC17A5, KCNE3, NDUFV1, TAC3, CRYBA4, INSR, ACSF3, CALR3, DNM2, MMAA, AQP2, JAG1, CA4, TUBB1, LIPC, CLN8, COL6A3, COQ8A, MLH3, SCO2, NGLY1, ST3GAL5, DOLK, AGBL1, DNAH11, CRYAB, MYF6, GRHPR, BMP15, SLC11A2, GLUD1, INPP5E, RHO, CACNA1B, PRKCG, SCNN1B, PJVK, BRPF1, DSP, C12orf57, CKAP2L, ZEB1, DSC2, HYAL1, JAK3, CRTAP, NPC2, NLRP7, JUP, GFER, TTC7A, BCOR, LCAT, HEXB, KCNT1, GRXCR1, PLCD1, WNT10B, ROGDI, ANK2, ETHE1, MAP2K1, SCO1, SLC7A7, PDYN, ADAR, SELENON, DNAAF1, TCTN3, POMT2, EIF2AK4, DCDC2, NUP93, GOSR2, RPGRIP1, ADK, DDX41, TRPV3, GAN, ADAM9, CYP7B1, KCNH2, MYH11, SPAG1, XRCC2, HCN4, QRICH1, AFG2A, CRYGD, CHRNG, HTN3, ATL1, DNAAF11, LIAS, PMS2, IFITM5, DNAH5, MCOLN1, C5, APP, SCN3B, SETBP1, TBCK, SLC2A10, IFT140, NPHP4, GPD1L, PRKN, PCSK9, ALPL, DNMT3A, PDE6A, CUL7, ADAMTSL4, BRAT1, GNAS, POLD1, COX10, DMPK, HEXA, PGAM2, RAD51C, DUOX2, HGD, WDR73, KCNQ3, NBN, SCN5A, LOXHD1, SIL1, PNPT1, LRRK2, B3GLCT, COMP, PEX12, PDE6H, NEUROG3, MC2R, HBD, FKTN, ALDH7A1, MMP9, OAT, HMBS, XPA, TMPRSS6, GJA5, SLC25A13, SCNN1G, CYP24A1, ALG12, TRHR, STXBP2, PRKAR1A, SLC4A11, AR, DUOXA2, SLC35D1, IQCB1, FANCD2, APTX, PEX10, ZFP57, POMGNT1, GALNS, VHL, FHL1, SLC2A2, FGFR3, CPOX, TRIM37, ADA, NDUFS4, FARS2, PTH1R, MTRFR, CDT1, NOBOX, GLUL, SLC3A1, G6PD, LIPH, DCLRE1C, APOC2, GAD1, CASQ2, APC, SERPINA3, PROC, ACTA2, FOXF1, ELANE, GCKR, KERA, FLT4, IYD, GFM1, NDUFA12, GJB2, BRIP1, MYL2, MPO, FMO3, SPATA7, COL1A2, TTN, APOA1, MUTYH, SLC26A2, ATP6V0A2, CHRND, SPR, CTSC, TTR, RPL5, SCARB2, FECH, TNFRSF1A, FANCL, MPL, KARS1, NLRP3, SCN4A, PLA2G6, AGT, HGSNAT, DPM1, PIGL, CEP41, CUL3, PIK3R5, ALG2, LDLRAP1, TSEN54, DPAGT1, PTPRC, CRLF1, GALE, NEXN, GLRB, CSF2RB, CABP4, C8B, ABCA3, WNT10A, ELP1, MAP2K2, ALX3, ASPM, CLCN2, RAPSN, MC1R, RB1, PIK3CA, SYNE2, ERCC1, NPHS1, GCGR, NKX2-5, ACADVL, C2CD3, ABCG8, BSND, PHYH, STAR, EXOSC3, FGF3, ITGB4, TMPO, HINT1, GYS2, IGHMBP2, GLRA1, HSD17B4, BMPR2, SLC12A6, TSHR, KCNJ10, SLC25A24, KCNJ11, STK11, ITGB2, B4GALNT1, AIRE, CAPN1, ASPA, KCND3, BBS1, PCDH15, FANCG, FXN, GNE, H6PD, IDH2, PCBD1, SLC4A1, TECTA, DVL3, VCL, POLK, MIB1, ADAMTS13, MMACHC, ATP7B, CDK5RAP2, MYOC, SLC22A12, TRPM4, POMC, EIF2B3, GDAP1, CSF1R, CCBE1, WT1, SLC52A2, MKKS, ETFA, PCARE, ATP1A3, MYOZ2, PROK2, FTCD, LCT, ASXL1, BLM, HADHB, RAD51D, ELAC2, NCF2, KRT86, DGAT1, BBS10, PRNP, GBE1, MPZ, RPGRIP1L, RYR2, EDAR, LHFPL5, GNPTAB, SLC25A15, DPYD, LAMA4, INSL3, ATP8B1, SLC6A1, DARS2, PNKD, B4GALT7, SLC5A5, PKP2, TOR1A, LAMB3, CDH23, ALDH2, RBM20, ALDH3A2, TACR3, CYP1B1, SIN3A, ALAS2, TG, B9D1, PRKD1, DLD, CACNA1F, MMUT, APRT, PALB2, SCNN1A, AVPR2, COL1A1, ITGB3, FLCN, ERCC3, CYB5R3, TPK1, IL36RN, ODAD2, LMNA, RSPO4, FOXP1, METTL23, MYPN, ABCD4, TMC1, ACADS, DICER1, SLC2A9, CDKN2A, BMP4, KRT10, ALK, ENAM, GFI1, PER3, CD4, TUBB3, COX15, SLC29A3, KCNE2, C9, PRSS1, SOD1, ACVRL1, D2HGDH, MYO7A, NRAS, DYNC2H1, CLCN1, DES, SMAD4, PROS1, WNK4, LCA5, TGFBR2, ZNF423, CHAMP1, SMARCA2, LTBP2, RAG2, CUBN, CTNS, MITF, MSR1, PKD1, MKS1, BCKDHA, SMARCB1, TRIOBP, NALCN, MTO1, PIGT, GJB1, TINF2, RPE65, RAC1, CRIPTO, NDUFS2, BTD, NFU1, RNASEL, FAM161A, CCDC39, FZD4, ABCA12, PROKR2, FERMT1, HESX1, GHRHR, RAB23, SLC6A5, RET, DNAJC21, FH, AP4B1, MPLKIP, SETX, LIG4, HAX1, MET, CA2, MTR, CPS1, MCPH1, GPR179, ZAP70, ATIC, BBS12, BRAF, ECE1, CDAN1, KRT5, TPM1, VKORC1, LAMC2, COQ2, FUS, POLR3A, AIP, CAV3, PDX1, PCYT1A, L2HGDH, PRMT7, CACNA1C, KIF7, GUSB, SLC45A2, ZFYVE27, ARG1, EMC1, COL11A2, LDLR, BEST1, NEU1, ALAD, HLCS, ALOXE3, TMEM126B, EPB42, MYO15A, ADGRV1, G6PC1, MYH7, FLNA, COQ9, DNAI2, PCSK1, PTEN, TSFM, EVC2, SLC25A38, COL4A4, CNGA3, APOB, ERMAP, ASS1, MLC1, PDE11A, OXCT1, MC4R, CD207, ACADSB, HARS2, SERPINA7, HNF1B, SYNE1, IL11RA, MTHFR, LRPPRC, ASCC1, SLC7A9, FKRP, TCIRG1, HS6ST1, PEPD, ABCC2, BCS1L, HIVEP2, BRCA1, COG4, SDHA, GP9, TPP1, PSEN1, SLC25A20, GATA4, CLCNKB, AVP, IL17F, FANCA, LPL, SACS, HBB, UNC13D, PPARG, MEF2C, GALNT3, CHD8, CLDN14, PIEZO1, PDSS2, SLC6A19, CRPPA, HADH, KLF11, NPPA, PRKAG3, EFHC1, DDX11, PRKAG2, NOTCH1, PEX1, SPG7, ECM1, STAMBP, BDNF, SURF1, GPSM2, SERPINA6, LBR, WFS1, MASP1, F11, PIGN, PROP1, TRMU, MMP21, CLN3, MTRR, SLC25A12, HSD3B2, POLR1C, PANK2, SMPD1, KCNJ5, CC2D2A, PEX6, CD3D, CASR, CHST6, DSG2, LIPA, CAPN3, PPA2, MVK, COQ6, GALC, H1-4, ELN, CRELD1, TCAP, MCCC2, KCNJ2, STRA6, NHERF1, HPD, AKAP9, SERPINA1, COL2A1, FKBP10, TWNK, DST, DHCR24, OBSL1, CHM, SUCLG1, DOCK6, KIT, SNCB, MECP2, RDH12, HPS4, DPY19L2, SLC52A3, TCF20, PROM1, MFN2, NEB, REEP1, KBTBD13, PHKB, ODAPH, ABCB6, FTO, SEC63, TBX1, CYP11B2, RSPH1, GNPTG, SPRY4, POMT1, LIG1, SLC12A3, CLN6, SLC10A2, TGFBI, WRAP53, KCNJ1, CHRNA1, PDE6B, SEC23B, CNOT3, SAR1B, TYRP1, BUB1B, ASL, SPTLC1, GJB3, CYP27B1, ASB10, SERAC1, PFN1, KLHL10, GJB6, NT5C3A, PTGIS, GSS, CPT2, CPLANE1, FKBP14, PCCB, SUMF1, EIF2B1, GLMN, GNPAT, HTRA1, MSH2, ROR2, TSEN2, ROBO2, HOGA1, GCH1, DGKE, ERCC4, ACTG1, VPS13B, GLI3, XPC, EIF2B5, SLC26A3, SH3TC2, SPG11, PYGL, HPS3, NHLRC1, IL10RA, FAN1, MOCS1, TGFBR1, USH2A, OTOA, KCNA5, DNAJB2, AMT, AHCY, IARS2, RTEL1, EPOR, FAH, ADA2, BCO1, RFX6, LHCGR, ERCC6, RCBTB1, GJA1, BSCL2, DYSF, LAMB2, PKD1L1, GYG1, MOCOS, SAMHD1, ISG15, TYMP, SPATA16, MYOT, OCA2, SPAST, RNF135, PINK1, SLC12A1, CTRC, CHRNE, GUCA1A, CP, PRX, GATA6, ALOX12B, YARS2, PPT1, ORC1, MRE11, TMEM231, RAD50, IRAK4, HSPA9, SQSTM1, SERPINC1, ALG3, ISCU, TNFRSF13B, GYS1, ANG, KRT74, LDB3, PCCA, COL4A2, CLDN16, FBN1, P2RY12, COL9A2, ANKRD1, COL7A1, SERPIND1, ORC4, RNASEH2B, PCNT, HOXB13, SCN8A, UROD, DNAI1, ARSA, LAMA2, C7, MFSD8, DHCR7, TTC8, JPH2, PTPN11, MRPL44, PDHX, GALT, AGXT, ENO3, P4HB, BBS2, PTCH1, GHR, ATM, TFR2, SPINT2, ACADM, LIPT1, HOXD13, GLE1, MTTP, MPV17, CDON, ZMYND10, DHODH, SCN1A, SGCA, ADAMTS10, CHD7, DGUOK, FGA, AMHR2, ACO2, NDUFS1, MAD1L1, CHST14, PPP2R1A, IFNGR1, PEX7, HK1, TMEM67, ARID1B, TMEM237, LRP5, RSPH4A, CRYGC, CPT1A, ENG, ACE, CEP78, FANCE, AMPD1, CBL, MARVELD2, CSRP3, SLC34A3, ACTN2, TBX4, UGT1A1, NPHP3, TNNC1, ARHGAP11A, KNG1, TTI2, CSTB, SCN3A, HNF4A, MRPS22, ANO5, PNP, AMACR, VANGL1, OGG1, WDR36, MME, MERTK, CYP17A1, BARD1
